Paper: PMC11677129
Gene lists read by software from the paper's tables and supplementary files (Rummagene). Names were converted to human gene symbols, whatever the organism studied; row order is not kept.

Column: microorganisms-12-02566.nxml-Table_4-No
Genes (12): BBS9, C12orf57, C2, C3, C4A, C5, C6, C7, C9, PLAC8, SUPT20H, TBL1XR1
